Source: Rummagene, which extracts columns of genes from supplementary tables. Genes are given as human symbols even where the study used another organism, and not in the table's order.

Genes (1247): F10, CFHR2, BPIFB4, ZNF721, CFP, EHD2, C1QC, ECM1, ZNF48, KCNB1, CCDC166, ATP6V1G2, NRXN3, SERPINA1, TRIM71, SLX4, USP46, DDX55, MAP1S, CCT5, PEX1, ATP10B, ATP8B1, SSU72, ENG, SATL1, TCHH, VN1R3, KNG1, PRELID3A, MIB2, CGN, CHD5, SLC25A23, SRGAP3, CELF4, BMP6, ADAM15, CNOT1, ATRN, LMTK3, DAB2IP, SMARCAL1, FRMD6, RAD21L1, SRC, FGB, AGTPBP1, EIF2B5, CD44, DBI, THPO, ERC2, TAB2, PUS1, L3MBTL2, TMC3, MYBPH, TPP1, POLR2A, EIF3A, CFAP36, SPINK1, MST1, KRT1, NCOA2, HPX, INTS13, PIK3R6, BCS1L, DZIP1, SEMA6D, GOLGB1, CRYBB3, RRN3, PXDNL, GRB10, FIGN, GTPBP1, BRCA1, CFL1, BET1L, DSG2, MYL7, DEMA1, MEPCE, SLIT3, INCA1, RAB11FIP1, MAN1A1, MEF2C, VIM, IQCF6, ZNF578, CILP, RP1L1, MATR3, NABP2, CD5L, FGD6, DOCK8, WASL, TSLIG3C, SRA1, MYO15A, RAPGEF6, ALB, MAN1B1, WWP1, UBN1, SCN1A, GPX3, MEOX1, EI24, KRT14, LRTM3, AR, CCDC180, CEP350, ARID1A, LACTB, XPO7, FAM171A1, GPX1, GASK1A, TAF1, BTLA, ARHGEF39, CCN2, CAPNS2, SIPA1, C1QB, ASPHD1, PTPN14, ITIH1, DENND4A, ZC3H7B, TACC2, SMG6, GOLIM4, CDK5RAP2, DOP1A, DOCK3, CC2D1A, COL2A1, CWC25, B4GAT1, EEF1D, OSBPL2, ST8SIA2, ANKRD6, BEX4, COL11A2, GC, PAFAH1B3, NOTCH4, ARID1B, SPMIP6, GOLGA6L2, APOB, ME1, MNS1, DKC1, CLEC3A, CFD, SMPX, ABI3, HEPN1, FETUB, ARAP2, HGS, ZNF438, HP, APOL6, RIC8A, CC2D2A, PLPP5, HTRA1, HS6ST3, ANXA1, SYCE1, MAP3K13, TMEM169, ITPKB, CRTAC1, A1BG, PPP1R3A, PDXK, SPTB, GPR158, PAK3, ELOA2, PIK3IP1, LRG1, POLQ, HNRNPU, SLC16A7, MSN, ZBTB7C, WDR75, SHROOM2, DONSON, UBXN11, PCNT, UFC1, ZNF296, MPP1, ZNF513, FCN3, EVA1C, C2, ADCY2, SERPING1, ZNF646, GABBR1, LUC7L, NARS1, DMRTC2, LBP, SAMD12, NCOR1, PRPH, FAM171B, IGF2, TF, APCS, SERPINF2, SLC4A7, POLRMT, MMAA, TTC5, CFHR1, THOC5, MYH15, IPO11, COPS4, CCDC88C, STAT5A, TBL2, S100A6, DGKI, NBEA, ZNF827, FOXJ3, SWAP70, KIF21A, PXMP2, PTPRN2, PLEC, SAA2, HECW1, TAF2, DRC1, PTGDS, C9, SNX27, RHOBTB1, DTX1, EHBP1, CCDC150, NXT2, DST, METTL3, IQGAP2, MYH13, RIPK4, SPDL1, MAN1C1, LUM, CCHCR1, DHH, FAM184B, TRIM24, CPB2, IGFALS, ANO2, R3HDML, ANKRD24, TMIGD2, TRPC5, NDRG4, DNHD1, PDE4C, LILRA3, PGP, CEP290, SHH, AMFR, PTPRD, SMARCA1, AP1G1, PTPRU, APOE, NHERF2, CA12, USP54, SIGLEC16, BNC2, FBLN1, CD163, IGSF9, YIPF3, C16orf78, LAD1, CNN1, PM20D1, KBTBD13, ZNF511, TBC1D14, PLCH1, APOA1, CNTN2, SH3D19, ASPM, CCDC175, SARDH, TLE4, NPNT, CCDC13, ABI2, RABL6, PTGDR2, CUEDC2, AQP5, SIPA1L1, G6PD, UBE2B, IFIH1, DNAH7, ADSL, UBR5, USP17L10, NGEF, CYP1B1, TYSND1, PLOD1, TRAF7, CDADC1, CEP131, NINL, C2orf69, CPN2, DNAJC11, CADPS, CD72, ADAMTSL4, VAMP8, PIWIL1, ZNF562, CCDC66, ARHGAP44, SERPINA3, ATP6V0A1, SLC22A11, REXO2, CHI3L1, LSMEM2, A2M, F2, LURAP1L, C8G, CFAP251, BCL10, MRPS12, OTUD3, CWF19L2, LRRC45, BRSK2, ANO8, NCOA1, IGFBP6, TAS2R40, LCLAT1, KIAA1210, VASN, C3, MIA3, ORM1, INPPL1, METTL13, TCF12, LRP4, RBM10, SON, C4BPA, SPATA31A6, WWTR1, OSBPL1A, SUMF1, JARID2, SYNE1, DRC11L, MROH6, CCDC24, TRABD2B, MAX, ENTR1, KIF6, SPATA32, FBXO22, ZNF550, USF2, GADD45B, MYOZ2, GET1, INO80, PKM, PACRG, FMOD, SELENOS, PLCG1, HESX1, FOLR2, HRG, ST7, GNL2, SERPIND1, NFX1, CP, DLGAP5, OR5J2, OSBPL7, PLEKHA7, ZNF766, THADA, GPSM1, SACK1G, CCDC40, GATD1, ARHGAP39, TDG, RYR3, POLH, RFX3, DCTN5, TREML2, ABCB10, DENND4B, LINGO2, ZC3H7A, GOLGA8F, ABL2, DEPDC1, OBSCN, MSANTD1, ABCC10, LDB3, NUP54, ISOC1, IFNA6, HYAL2, RFX5, TRIM33, APOA5, RNFT2, ATG2A, PSRC1, ARHGEF1, APOD, CST6, KLHL17, MROH2B, HPR, LMTK1, RAB35, IL16, KCNQ3, TERB1, ROR2, MEIS2, CWF19L1, CCDC185, WDR7, RNF213, REX1BD, ARHGEF19, NACAD, CTSG, CALD1, PEBP1, FUT1, FEZF1, SCART1, BCOR, TBC1D15, TOR1AIP2, NFRKB, ASGR1, PALM2AKAP2, CFI, PITPNA, BLTP2, MYO6, FANCL, PYCR2, TGFB2, GTF2IRD1, FADS1, HOXD1, ADGB, ZNF497, C8A, CLU, COL15A1, MBTPS1, EGFL8, TBC1D30, PRPF8, RCBTB2, DNAH10, SPINDOC, DENND4C, STX1A, INO80D, EMILIN2, PSEN1, EPG5, FMO1, CPN1, DSP, MTMR3, C11orf91, LGR6, SPRR4, ZNF749, HTT, YJEFN3, CTTNBP2, STAU1, C1R, LRRC15, MYOF, PLCH2, PSMA7, EIF3E, FLNC, PLEKHD1, TUBB, ROBO2, HNRNPUL1, PHLDB2, MELTF, PEX5, HSD17B7, EFS, ITIH3, HOOK3, MINK1, SLC12A7, LEKR1, SMARCD2, ERICH3, SOD1, SMPD1, MAP3K5, MPPED1, SLC38A9, XPR1, GCNA, SECISBP2, IGFBP2, MAMSTR, MRPL16, CHMP1B, ANTXR2, ITIH2, SNRNP200, ARHGAP12, DDC, OR52J3, MAP3K9, HLA-DRB5, RBM33, SPEF2, ROBO4, ITGA9, NPAP1, HMCN2, C19orf25, HEATR5B, ATCAY, MYT1L, HSPG2, FBF1, ADD3, RELN, PGAM2, PAPOLB, DCAF13, FGFBP2, ORM2, SCAF11, TIMCC, LPA, CIZ1, SNTB2, IQSEC2, MUC16, ATP8B4, IGFBP4, DRG1, SPEG, PPFIBP2, CAMKK2, MASP2, LRCH4, ITGA5, SSH1, INSRR, TPGS1, DEF8, HOGA1, AP4M1, MAP4K4, STX5, CTBP1, FGA, ACOT12, FREM2, KIF18A, NOTCH2, JADE1, PLG, VTN, NOB1, PIBF1, C8B, KRAS, CASP3, FANCA, PROM2, PLD1, TBCK, TRAPPC6B, BLZF1, BLK, PLGRKT, MTA2, WDR27, PGLYRP2, CDC73, MYBBP1A, PRSS12, ZSCAN31, RANBP10, SLC23A3, DENND3, RC3H1, COPS7B, HABP2, DNAH8, CREBBP, NGLY1, APEX2, ECE1, RNF151, BRWD1, ACTN3, HAPLN1, AMBP, TJP2, MCC, NTN5, GPRIN3, TSPAN10, KMT2B, ALX4, SERPINA4, TIPIN, F12, NRXN1, IGF1R, PTPRA, PDXP, ELOVL2, ALOX15B, NWD1, CPT1C, CD3G, C5, ACTN4, SPTBN5, MKRN1, PTPN5, SF3A2, MTRF1, FAM186A, SUPT5H, TTN, KRT10, C7, C1QA, TFIP11, ZNF404, CADM4, ATRX, RASD2, KTN1, BRIP1, G3BP1, CGNL1, NKPD1, OR4F6, SH3BGRL3, CEMIP, UNC79, PATL2, FRMD1, NDN, FRMD4A, SPAG6, CEP250, CUL9, EIF4A2, PIK3C2B, RTL1, RIOK1, SPSB2, DNAJB9, RAI14, MYO5C, REV3L, ENOSF1, ZNF207, FRY, BMPR2, MXRA5, SPATA9, PRDM5, TMEM67, DES, ATP11C, RASAL1, KIAA0930, SNAP91, PDE8A, ABCB1, CACNA1B, TUBD1, JADE2, B2M, WDR59, LIAS, TRAF3IP2, LRRIQ4, APOM, GLRA1, VSIG4, USP32, TPR, KPNB1, PARVA, KIDINS220, CLASRP, NOS3, TXNDC11, SETD6, C2CD2, PKP4, COL12A1, MYH11, ATP8B3, AGBL2, STT3A, ADHFE1, LRP12, NPTX2, ACSL3, KDM5A, CELSR3, IGSF10, WDR4, FGG, MMP2, UNC13C, TXNRD1, VAMP1, SAP130, ZMAT1, NHSL1, ACTR5, TMEM101, ZNF211, NFATC2, GXYLT2, DCAF15, COL6A1, USP34, PLXDC2, TCHP, PDC, ASXL2, RANBP17, SULF2, VPS72, ATG4A, DNM1, AZGP1, HLA-DRB1, CARMIL2, CENPC, ZNF778, KRT4, YEATS2, C6, SPATA31G1, CCDC116, APBA3, SCN10A, OR14K1, CD163L1, CTBP2, CENPT, APOF, UBE2V2, MYH10, GAPVD1, OR4D6, CA3, DLST, IQSEC1, ITPR2, BACH2, PIKFYVE, RBPJL, ACAN, KRT2, CD14, FN1, RWDD2B, KCMF1, ZNF777, AGT, CERKL, EGFR, PUM1, IRAG1, WAPL, RB1CC1, ACACB, ASH1L, IMMP1L, SETMAR, CRP, CCDC57, POLR3B, SAA1, ALKBH5, CBS, BAZ1A, EXOC2, ZNF793, DHX29, ANG, TRANK1, LTB, SPECC1L, KIF4B, CCSAP, CMSS1, MIDEAS, VIPR2, SYDE1, KNL1, ZFR2, KRTCAP2, H4C1, GREM2, WWC2, WDR41, BRPF1, STARD8, SYNJ2BP, BCL9L, GCSAM, INTS7, PHF8, VASP, CCDC81, CDC42BPB, APOL1, PEX13, USH1C, RADX, PRPF40A, DMPK, C22orf15, C1orf122, MYLK3, PLEKHA6, OIT3, S100A11, PHKG2, CEACAM6, UBQLN1, SZT2, RGS20, KMT2C, CALCRL, EYA1, POLR1A, ZNF569, SERPINA6, PML, ERI2, TBC1D2, TOPORS, SELENOP, SACK1H, CANT1, FAM13A, ARHGEF3, BICDL1, DNAJC13, ZMAT3, BTBD8, C6orf58, FLRT2, PRR29, NPY1R, ACTR1B, THBS4, CCDC127, LOXL3, MAN2C1, FAT1, DNAH1, SCN11A, N4BP3, TNIK, NR1I3, SPX, TGM7, ABCB6, ZNF276, SAMD3, TMCC3, FTL, REXO1, EFEMP1, CHD2, FADS2, APBA1, IL17RD, TEAD4, GSN, LGSN, SLAIN1, ATG101, HAUS8, KLHL38, STS, SELENOO, STK10, DHX34, APOA4, PTP4A2, SCN5A, SSUH2, RPL18, CHRNA3, AFM, GRHL2, JAZF1, MST1R, SGSM1, NPPB, C4A, FSIP2, SOD3, CST3, RNASE1, LRRC4C, MYO5A, MAML2, FHAD1, WIPI2, SUN2, IP6K1, CDH8, SPATA1, SEC14L2, ZNF469, A4GNT, DDI2, RNF31, CLEC3B, GPR26, FER1L5, PCOLCE, MICALL2, KRT9, MAGI1, ZNF830, CHMP5, ZNF780B, INSR, SLC25A45, SLAIN2, TMEM231, DOCK11, PAX3, NDEL1, ANGEL1, TJP1, RUBCN, RNF39, CABLES1, CHD7, HDDC3, BARHL1, CEACAM5, HNRNPM, DHDDS, S100P, ADCY5, SPATA22, ARHGAP15, DPF2, NSMCE4A, COL1A2, PUSL1, COMP, SPARCL1, LYZ, MICA, YARS1, KDM3B, ZZZ3, PDE5A, ADM, CSNK1D, EXOSC10, MAGI2, COL6A3, LIG4, NDUFB7, STXBP1, PIGR, GFRA1, CCDC146, AKAP9, MICAL2, NXNL1, SHANK2, CCK, PPL, COPB2, GEM, PGM2L1, ANLN, GPC2, PSMD13, TRIO, RSBN1, ZNF263, PPARGC1B, CMTR1, LRRC56, BCL9, ZNF563, MAST4, HGFAC, LRP3, SPAG11B, EML1, HPGDS, TYMP, DDX17, GALNT8, CYTL1, ITIH4, PRKN, TRPM6, EZR, METTL26, BCHE, WNT5B, RIPK1, SLC29A3, ZNF462, RAB2A, ARHGEF10, SCAI, SERPINC1, UTRN, RBFOX1, MGAT4B, RYR2, PRG4, TP73, PHC2, APOH, SMARCC1, PCBP2, KIF16B, CACNA1H, ARSF, FBXO41, DCP1B, SMC2, RUFY4, SNX10, GFOD1, CCDC47, GPLD1, GRIK2, PLRG1, IFFO1, EPRS1, ZNF251, CFH, PABPC5, PIGP, TRAP1, DIS3, PPIA, DENND5A, ARHGAP31, EIF3H, VCAN, ZRANB3, OR4N4, RBP4, POLR1B, SLC9D1, CCDC184, EPHA4, MYL11, MAP3K1, DNAAF8, MYOC, POU2F3, HSP90AA1, SSX4, MEX3A, PROS1, PCDHA5, IRAK1BP1, ZNF300, AMER3, C10orf67, PIGT, PRPF6, GNAS, STXBP5L, INPP5F, LYRM4, SFXN1, APOC1, DNAJB4, DSCAM, TCEA3, COL27A1, KCNJ13, HEPH, MAGEE1, BNC1, ZMYND19, CIBAR2, DBX2, WSCD2, FAM120B, LAMC2, ZZEF1, SBF2, FOXO1, COG5, CUL1, MROH2A, SYNGAP1, RACGAP1, VAC14, CD99, SPATA31D1, CTNND1, KCTD8, RHBDF2, LMNA, RASEF, FABP4, CFB, ORC3, DMD, NRK, STEAP2, PGBD3, CCN6, PCF11, C1S, UBAC1, CCSER2, CNGB3, EDN2, FAT3, PLD3, CACHD1, TMPRSS3, RIOX1, PCM1, BTD, WDR33, ARAP3, ZBED4, KRT8, DDX41, ZNF568, OR4D1, LRIT1, CLUL1, KLKB1, SLC25A31, GRID2, ZSWIM6, PPM1D, SYNM, TTR, EXD3, BARD1, EFCAB12, ETV1, TK2, C1orf167, DCN, AATF, LCP1, SLFN12, ANKZF1, KMT5B, MTOR, PLTP, SERPINF1, VRK1, SERPINA7, CASP8AP2, ZNF610, KLHL42, ITGA3, SCGB1A1, GIGYF1, SPP1, TRIM45, PTPN4, PIK3C3, AHSG, SLA2, CAMSAP3
Column: 41467_2023_37598_MOESM4_ESM.xlsx-Supplementary_Table_3-Unnamed_1
Caption: To characterize the biological differences occurring in OA, we isolated primary human synovial CD90+/THY**1**  Supplementary Tables

Genes (79): DOCK2, SERPINF2, ZNF543, RNASE4, THBS4, CAPG, FGG, ITIH4, AHSG, VIM, ORM1, PPBP, CHADL, ARHGEF15, CFL1, FGB, F12, PPIA, F2, CRISP3, MAP4, ATG16L1, PRG4, ALB, IGFBP3, CLU, A2M, SERPINA3, PCOLCE, VCAM1, IGFBP6, COMP, AMBP, APOE, LRG1, TTR, LMTK3, FGA, HAMP, ACAN, GSN, CFH, SERPING1, CFB, QSOX1, SAA1, KLKB1, CROCC, HPX, C3, COL18A1, SAA2, CD14, SELENOP, VTN, SERPINC1, APOA1, FBLN1, PTPRR, SPON1, APOB, RBP4, C4BPA, FN1, SYNM, TF, PTGDS, PROCR, CP, SERPINA1, PROC, TET2, CSTB, ART3, SOD3, DBI, HRG, RNH1, APOC3
Column: 41467_2023_37598_MOESM4_ESM.xlsx-Supplementary_Table_4-Unnamed_4
Caption: To characterize the biological differences occurring in OA, we isolated primary human synovial CD90+/THY**1**  Supplementary Tables

Genes (25): VTN, ALB, ITIH4, CFB, FGG, LMTK3, LRG1, RBP4, FGA, TF, FN1, APOA1, HPX, ZNF543, F2, COMP, SAA1, SERPINA1, AMBP, SYNM, SERPING1, PRG4, HRG, C3, CFL1
Column: 41467_2023_37598_MOESM4_ESM.xlsx-Supplementary_Table_5-Unnamed_4
Caption: To characterize the biological differences occurring in OA, we isolated primary human synovial CD90+/THY**1**  Supplementary Tables

Genes (17): VIM, ORM1, QSOX1, APOE, GSN, FN1, PRG4, ALB, FGB, FGA, SAA2, SERPINF2, APOC3, SAA1, FGG, HPX, PCOLCE
Column: 41467_2023_37598_MOESM4_ESM.xlsx-Supplementary_Table_6-Unnamed_4
Caption: To characterize the biological differences occurring in OA, we isolated primary human synovial CD90+/THY**1**  Supplementary Tables

Genes (837): HRH2, BEX4, FBLN1, NOD2, NID1, CNN2, LCAT, APOE, PIWIL1, MSN, C4BPA, ADAM19, GRM8, SERPINF1, IFNK, KLHL38, RALGAPA1, PZP, OR51I2, KIF4B, KCNQ5, B4GALNT3, CEP152, ATXN7L3, SPX, CTSG, LRRFIP2, MFSD1, ABI3BP, APCS, LRPPRC, TP73, IGFALS, PCED1A, FBXO30, GATA1, CUBN, SUPT5H, CYP2W1, C9, CIBAR2, CD163, ANKRD35, ZNF469, CCDC175, IRAG1, TIMM10B, AMBRA1, PARP4, RAD54L, PHC3, PARD3, RFPL4B, SLC6A12, SCN1A, CFHR1, CCK, ANXA2, PGAM1, C1R, STAG2, RYR1, KCNH1, OR8D4, KLHDC7A, LIMCH1, SFI1, SERPING1, WDR33, HSDL2, LMNB2, ARID3B, SNW1, BNC2, UBE3B, C8A, XYLT1, MCCC2, PPP1R9A, IPO5, DCAKD, PSPC1, SCLT1, A2M, SMG9, MMEL1, CNNM2, RNF40, APOBEC2, ELMO1, MIGA1, FGA, MAPK8IP3, APOM, RBM15B, AGT, SERPINF2, TMEM163, TRIM62, VCAM1, CREBBP, ARSI, SORCS2, APLP1, E2F8, METTL3, NFASC, LRRCC1, FNDC1, MCM3AP, RGS7, ARHGAP39, PGK1, CABP7, PLCB3, CRTAC1, LSP1, ARHGEF38, NCOA6, CD14, AFM, ATG16L2, HNRNPUL1, CORO2A, DCAF11, FYCO1, RAPGEF2, KCTD12, SUCNR1, LTV1, RNF31, RORC, TMF1, ZNF713, ZNF140, GC, ITIH3, STK10, VSIG4, VCAN, F11, CBY1, LYZ, LBP, BEND6, SRSF6, LAMB1, DDX55, UTP14C, IGFBP6, GNG4, MITF, IGFBP3, G0S2, LRRC27, BLTP2, SLC1A6, YEATS2, INPP5B, ACSL6, SLIT3, CCDC66, SNX5, CEP164, RBP4, SNRK, CFI, GET1, COL6A1, RBMS2, OR4X2, SRBD1, FAM161B, BAZ2A, KDM6B, ARL4A, FBRSL1, TRIM66, MBNL1, OLIG3, CHD7, TNFRSF10C, TWF1, HEPN1, CFB, ZNF225, MIPEP, ITIH4, IGF2BP1, USH2A, NELFA, BRDT, DBNL, ZNF721, RNF123, RELN, CAMP, GARIN3, ETV6, KRT32, GORASP2, SASS6, FMNL3, OSBPL1A, SPTBN1, TESK2, SGSM1, TCF7, PALLD, VASN, FCN3, PTAR1, KIR2DL1, TMEM101, CD5L, ACTN4, CWF19L1, FABP4, MYOT, C1QC, AMDHD1, MLX, ANKS1B, ARHGAP25, RND2, EGFR, COL2A1, ITIH1, ISG20, FAP, MUC6, NTRK2, CAPN11, DNAAF8, DYSF, UTP6, PIGR, PLXDC2, SREBF1, EPX, C1S, EMILIN2, KDM7A, CASP7, TMC2, RTL5, POLD1, ABCC5, AKT3, CLU, VTN, RIBC1, EFEMP1, NBEAL2, ORM1, TRPS1, MGP, H4C1, MAN2A2, NLRP4, DHX29, CKMT2, CCDC183, STX7, ADAD1, ATRN, ATF6, CEP350, HRG, TRPM7, CCDC141, PIK3R2, RCN1, JCHAIN, ZSWIM8, TM9SF2, PPP1R7, HSPA12A, KRT18, TNRC6A, ENOSF1, G3BP1, AMPD3, SPDYE3, PKD1L1, CP, HTRA1, RNF41, HUWE1, SEC22B, CRHR1, FAM171A1, NUAK1, MAST4, CGNL1, ABCB5, KRT38, ENO1, DNAJB4, CHRM3, PPP1R12C, TOGARAM1, CNOT1, CHAF1A, TEN1, METTL9, AKT2, APOH, MTHFSD, ALDOA, LMX1A, TGFBI, SUN1, CHI3L1, LRRC10B, UGT1A5, IGL, RBMS3, STON2, FGG, MNMIP1, TRIB3, CPN1, PTGDS, TCEAL1, ACOT7, HGFAC, ANXA7, FGF7, BRD1, SPATA1, APOL1, ZNF827, PRKCH, ESS2, PGS1, LCP1, KLHDC10, TNRC18, PKM, CROCC, ADAMTS13, DNHD1, THRAP3, CALD1, PGAP2, MS4A14, MUC16, COL12A1, HS6ST3, FN1, SUGP1, FAM193B, FOXN3, FAM50B, PCMT1, ACTN2, EIF4A1, STOM, GPLD1, FGR, CEP63, GOLGA8B, GALNT8, PHLDB1, COTL1, BICC1, NKX2-1, APOA1, CAD, C1RL, MYBBP1A, C1QB, UBXN2B, PCOLCE, NEUROD1, SCRIB, ITPR1, KRT15, RPS6KL1, GDI2, EPB41L4A, ARHGEF40, ANKRD11, PMFBP1, PRPF8, LMNA, SETMAR, H1-5, P4HTM, PIK3C2B, TAL2, PRICKLE2, SYNE1, PCLO, AMOTL2, HAUS3, MAP3K2, OVCA2, COL6A2, COMP, ROR2, RNF149, ABCC10, RAD54L2, SEC14L2, SHBG, CFD, C5, CEP170, LMLN, WDR11, RBM33, ZNF638, VASP, GIMAP6, CLN3, S100A8, TENM2, PI16, CATSPER2, POLE2, TTR, ARFGAP2, PTPRS, ABCC11, VIM, NCLN, SERPINC1, TIGD5, FMOD, ARHGAP28, SPOCD1, SCN3A, AARS2, KLHL33, MATN4, ATXN10, MMP17, FOXI1, PPIA, NELL1, SPINK5, ITGB2, TRIP12, MUC4, DHTKD1, BICRAL, CAPZB, TPM3, CILP, NEUROD2, SLC6A1, KLKB1, POMK, KNG1, CABIN1, SCMH1, CAP1, BTD, ZAR1L, PDZD2, HSPG2, IFT38, COG5, C1QA, DBI, LAMA3, FAM133A, ZNF750, CLEC3B, SSBP2, ATP11A, MAGI1, SERPINA1, SH3BGRL3, QSOX1, ACTN1, CFHR2, LUM, TXNRD1, RPL36A-HNRNPH2, HMBOX1, MAN1C1, C3, BMP1, MYO18A, DYTN, TMPRSS15, RACK1, PCBP2, NDE1, PRKCG, HLA-DQA2, SLC4A7, FGB, HPR, L2HGDH, CEP131, GPBP1, ITIH2, PLTP, SOX21, SMAD4, USP34, MTOR, ACSM5, NAGA, DHRS7, COL1A2, CFP, PARP14, RHOBTB2, GOLGA3, TTC36, KRT20, U2AF2, FLAD1, SLC6A2, YOD1, ENTPD2, DEAF1, LTF, NMBR, SDHAF3, USP31, C2, SEMA3B, DPYSL4, TOR3A, MAP1S, PLG, CEACAM8, RAC2, SNX10, GSN, CCDC93, HS6ST2, CRP, MMP2, THUMPD2, MGAT4B, HAPLN1, GCC1, ALMS1, HELZ2, PXDNL, TULP3, AZU1, SPTBN5, ZBTB45, TTC4, ALAS1, A1BG, ZFP64, MYOC, PI4KA, GRB2, PDZD4, TDRD1, ARHGEF11, SAA1, NPR1, LMNB1, GAPDH, PFN1, OR4D6, CEP295, PEPD, VPS41, KRT1, FYTTD1, CCDC57, CST3, DNAH6, NLRP5, ST6GALNAC1, TOR1AIP2, ABHD16A, NDUFS1, HAT1, RHBG, SLF2, DGCR8, SLC25A44, TUBB8, CADPS, MUC5B, ARHGEF18, AGBL2, EBNA1BP2, SLC35E2B, CLEC4F, IGFLR1, MAP3K19, DGKI, LRRC47, ZNF764, KRT9, SYNE2, UTRN, HPX, SPTSSB, DOCK6, TCHH, GAS6, APOB, MYH9, MCAM, AGFG2, SERPINA4, AHSG, ZZEF1, FBF1, RUVBL1, PAH, AIFM2, TALDO1, CDC42BPB, GEM, MPO, C16orf46, S100A9, DRC12, CYRIA, SPRED1, LRG1, GABRQ, APOD, APOA4, MAP4K4, TKT, ZNF573, MYH11, RLIM, UNC50, SEMA4F, PRG4, PHAX, MYT1, CDH2, F2, CIZ1, TP63, MAX, EYS, SPTBN4, REEP5, C8G, MARK2, MYH10, WWC2, C8B, SAMD12, STXBP2, DHX57, SIGLEC1, GLIPR2, CENPI, TAOK2, KDM5D, SCEL, ERCC6L, THBS4, NADSYN1, ASH1L, GLI3, PLAA, TRIM37, TNXB, EP400, R3HDM2, CORO1A, CSF2RB, LRP2, PER3, ZNF582, MCTP1, RBM12, DYNC1H1, RAB4A, PGAM2, IQGAP3, INO80, IFNL4, TOMM40L, CFH, FHDC1, IGFBP4, EEPD1, SYNM, VAV3, FCRL4, ZNF415, FGFBP2, NIPBL, IRS2, SUPT20H, ITGB4, MRPL15, ZC3H13, PROS1, TLL1, TRAPPC2L, SPRR4, GH2, SERPINA3, PTK2B, FRMD6, UBE2C, DCN, ANXA1, RBM42, KRT10, SERPINB1, ERC1, ADD2, OR2V1, SPAST, ELANE, CUL1, SAA2, IL17A, AFDN, TRAF6, OS9, KRT2, ACTN3, LGALS3, ATP5F1B, LIN9, HAX1, TEKT3, SEC22A, FTH1, LCN10, DMD, HABP2, IL4, ATP6V0A4, MYO7B, CCDC61, APOC4, SRRM5, PGLYRP2, RORA, APOC1, HECTD4, LPA, MCAT, ACAN, PLCH1, ERAL1, DCT, DNAJC6, PIGZ, GCA, ASNSD1, ADCY6, CHTOP, HSPA13, ZNF418, ARHGAP23, ZNF468, KBTBD13, DNAJC11, PAX8, CCN5, MAPKAP1, TF, FMNL1, DOCK11, C7, NTMT2, PRTN3, CCDC149, ITGAM, NTRK3, GOLGA8F, PCNX4, PIEZO1, VCPIP1, NACC1, ALB, TPX2, EIPR1, PIK3CD, ICAM2, ATG101, ARHGAP11A, GOLGA6L6, EFCAB5, FAT2, COL6A3, FBXO11, CAT, PLEKHA6, CHADL, SOD3, SLX4, PRAMEF25, EXT2, ANO4, WASF2, HP, C10orf71, F12, LATS1, KNSTRN, DDX3X, GPI, L3MBTL1, CNOT3, C6, OTUD3, TXNDC11, LGALS8, POLRMT, ORM2, AZGP1, OPA3, FCGBP, OR3A2, AMBP, SPARCL1, AKAP8L, CUL3, FXR1, ECM1, FAM184B, GTF2A1, BLMH, RASD2, DDX17, DYRK4, B2M, CPB2
Column: 41467_2023_37598_MOESM4_ESM.xlsx-Supplementary_Table_7-Unnamed_4
Caption: To characterize the biological differences occurring in OA, we isolated primary human synovial CD90+/THY**1**  Supplementary Tables

Genes (828): ZZEF1, C6, NDUFS1, KLKB1, PKD1L1, TCHH, TALDO1, TRAF6, ABCC5, GORASP2, STXBP2, CCDC61, PLTP, FGFBP2, SETMAR, LBP, R3HDM2, FMOD, PCOLCE, SHBG, C1RL, KDM6B, S100A9, ANXA1, FBF1, CAT, NEUROD2, DYNC1H1, SSBP2, XYLT1, KRT10, MCTP1, PFN1, TOR3A, CUL1, RORA, QSOX1, ACTN2, TTC36, NELFA, PTGDS, DOCK11, FAM171A1, MYO18A, AIFM2, DHTKD1, RAD54L, NADSYN1, SREBF1, PPP1R7, LSP1, ZNF468, ST6GALNAC1, ORM2, SCEL, METTL3, ARL4A, SFI1, MYO7B, PTAR1, AZGP1, RBP4, GEM, ITPR1, FGB, RBM42, DHX57, EPB41L4A, SLC6A2, SEMA4F, ETV6, CEP131, HS6ST3, SRRM5, OR3A2, CNOT1, MAN2A2, CCDC183, VCAN, SH3BGRL3, NID1, LRRC27, LTF, LAMB1, ATG101, ACTN4, LRRCC1, DBNL, CCDC66, L2HGDH, C1S, FBLN1, APOL1, OTUD3, APCS, LATS1, MAP3K19, NAGA, PCBP2, EXT2, VSIG4, OSBPL1A, POLRMT, SLC4A7, UTP6, CKMT2, TNFRSF10C, PIEZO1, OR2V1, CALD1, CENPI, SYNE1, CIBAR2, ZNF415, RBM33, HLA-DQA2, PROS1, MUC16, ARHGEF18, TCEAL1, IGFBP3, ITIH1, ZNF573, LCAT, MCAM, UGT1A5, MRPL15, C8B, DPYSL4, FN1, MUC4, FXR1, ATXN7L3, ITIH4, ITIH3, RELN, ENOSF1, VASN, CFB, SEMA3B, G0S2, DGCR8, PAH, CHADL, STX7, KRT15, ABCC10, MMEL1, COMP, THRAP3, LIMCH1, FABP4, IGFBP6, STON2, CCDC141, NTRK2, MYH10, ARFGAP2, EYS, RCN1, ATRN, AMDHD1, ANO4, CFHR2, ACSM5, TENM2, CRHR1, SERPING1, UTRN, TEN1, MUC6, LRRFIP2, FAM161B, LUM, MCCC2, ZC3H13, CCDC93, HUWE1, ASH1L, MAGI1, KNG1, VCPIP1, CCN5, ZNF225, HABP2, VTN, RPL36A-HNRNPH2, LMX1A, TMEM101, ZNF418, DCAKD, OPA3, KRT9, LRG1, ACSL6, SERPINA1, CD14, CROCC, SOD3, EMILIN2, TRIM37, SERPINF2, SEC14L2, TOMM40L, PRAMEF25, CDC42BPB, EPX, CABP7, ITGAM, RPS6KL1, FCRL4, CST3, ZFP64, ZNF582, BEX4, SUPT5H, ANKRD35, FYCO1, TMEM163, FAT2, BAZ2A, ECM1, PHAX, CCK, MSN, SPARCL1, NCLN, AFM, THBS4, KIF4B, SGSM1, AGT, CLN3, FAM133A, PLCB3, TNRC18, H4C1, SAA2, TRIM62, TIGD5, SPDYE3, PLCH1, SPTBN1, RALGAPA1, CGNL1, FAM50B, CHD7, CADPS, PHLDB1, NCOA6, F2, ANXA7, UTP14C, UBE2C, PCMT1, ERC1, BRD1, RBM12, PZP, KIR2DL1, PEPD, ARHGAP25, ABHD16A, SERPINC1, C1QC, ZNF140, TRIP12, C8G, KCTD12, GRB2, HAX1, TM9SF2, KRT32, TGFBI, IQGAP3, CYP2W1, PTPRS, PIK3R2, SAMD12, MGAT4B, NTMT2, TIMM10B, MMP17, FBXO30, FMNL1, CTSG, CNNM2, SAA1, MITF, CEP63, TNXB, MYH9, RBMS2, PHC3, KCNH1, NKX2-1, ARHGAP39, HAPLN1, MAPKAP1, OR4D6, FGR, RAPGEF2, ARHGEF40, ARHGAP23, LMNB1, GET1, IPO5, MCM3AP, MYBBP1A, ABI3BP, LMNB2, SNX5, SYNE2, UBXN2B, GOLGA8B, DNAJC6, LCP1, COL6A2, IFT38, IRS2, INPP5B, C1QA, GH2, USP31, TUBB8, PGAP2, SUGP1, SERPINA3, GOLGA8F, KLHDC7A, C3, OLIG3, NLRP4, BMP1, AKT3, KNSTRN, DDX55, DGKI, HAUS3, CHTOP, TMF1, WWC2, SUN1, CFH, PPP1R12C, RNF149, MYOC, SEC22B, C16orf46, ERCC6L, DRC12, SLC25A44, OR8D4, FAM193B, FTH1, DYTN, EEPD1, A1BG, POLE2, OR4X2, MGP, HGFAC, AARS2, PIK3C2B, LTV1, RAB4A, C8A, HSPA13, TRIB3, CORO1A, HRG, CORO2A, ADD2, GATA1, APOA1, ALMS1, IFNK, PRTN3, ATP11A, ESS2, PRPF8, CPB2, TKT, MBNL1, MIGA1, IL17A, ITGB2, PSPC1, SPRED1, TPM3, TRPS1, RBM15B, FGG, NUAK1, LRPPRC, NEUROD1, U2AF2, FAM184B, APOD, IGF2BP1, FNDC1, DOCK6, SRBD1, LYZ, BICRAL, IRAG1, SPRR4, PDZD2, DNAJC11, SMAD4, ENO1, SPAST, COTL1, TAL2, CWF19L1, SLC35E2B, UBE3B, MAP3K2, MAN1C1, ZNF638, CAP1, ZNF827, ZNF721, POLD1, UNC50, SNRK, DEAF1, HRH2, PLEKHA6, DNAH6, CAMP, TF, MAST4, APOH, ARHGAP11A, KRT1, SLIT3, HSPG2, C1QB, AKT2, RORC, CBY1, P4HTM, MAP1S, EGFR, ATXN10, ZSWIM8, MAP4K4, SEC22A, PGS1, VPS41, CNN2, CHRM3, PRG4, NPR1, RNF123, NLRP5, THUMPD2, KDM7A, MLX, OS9, HEPN1, DMD, TTC4, SCN3A, SPTBN4, TOGARAM1, SDHAF3, CNOT3, TDRD1, IFNL4, ZNF750, GLI3, CYRIA, APOC4, SYNM, CFHR1, ZNF764, EFEMP1, PI4KA, ZNF713, FGF7, PIWIL1, ELANE, TP73, MTHFSD, RND2, LGALS3, PLAA, KRT20, COG5, DHX29, VASP, GARIN3, STK10, CSF2RB, ANKS1B, NELL1, C4BPA, DCAF11, TNRC6A, CABIN1, B2M, ARHGEF11, GC, NDE1, RGS7, BLTP2, ABCC11, CHI3L1, APOC1, ACAN, SCRIB, GPLD1, RBMS3, MFSD1, RNF31, MPO, INO80, CAPZB, C9, DCT, ALAS1, CEACAM8, SLC6A12, SUPT20H, RNF41, DNAJB4, CCDC175, PPIA, ELMO1, SPATA1, CRTAC1, C2, RLIM, RHOBTB2, ACTN1, RASD2, BTD, POMK, PTK2B, AGBL2, FBXO11, ASNSD1, CREBBP, TTR, BICC1, ROR2, KRT18, MARK2, CRP, MS4A14, AFDN, SLF2, A2M, YEATS2, AMBP, FAP, SCMH1, F12, CLU, ZNF469, RFPL4B, TMC2, E2F8, PI16, COL6A3, MYT1, ATP5F1B, SNX10, GLIPR2, LRRC47, CD5L, IGL, PXDNL, CASP7, EFCAB5, LCN10, ALDOA, PCED1A, SUCNR1, CD163, TAOK2, SLC1A6, USH2A, ABCB5, BEND6, TOR1AIP2, C7, TRIM66, PPP1R9A, MMP2, LMNA, PARP4, DYSF, MCAT, GSN, SLC6A1, CCDC149, ATP6V0A4, GPBP1, SERPINA4, FYTTD1, METTL9, CHAF1A, KLHDC10, CEP164, EP400, MAPK8IP3, SCN1A, SPTBN5, COL6A1, FMNL3, MTOR, FHDC1, PKM, APOE, RYR1, SCLT1, HPX, LGALS8, LRP2, ISG20, GIMAP6, SPINK5, APOBEC2, PCLO, SPTSSB, TP63, FBRSL1, VIM, DDX3X, TXNDC11, NIPBL, ATG16L2, STAG2, IGFALS, MIPEP, PRKCG, FCN3, B4GALNT3, AMBRA1, CCDC57, GCA, CUL3, COL12A1, PGLYRP2, YOD1, PCNX4, DBI, PIGZ, TULP3, ACTN3, ADAMTS13, ZAR1L, MYH11, TESK2, DYRK4, LAMA3, ENTPD2, PARD3, KDM5D, HPR, FLAD1, IGFBP4, FCGBP, NACC1, ITIH2, RIBC1, FGA, HECTD4, OVCA2, GOLGA3, COL1A2, PDZD4, PMFBP1, SPX, NOD2, REEP5, NTRK3, CEP152, CILP, BNC2, VAV3, C5, FOXI1, GTF2A1, EBNA1BP2, H1-5, TWF1, OR51I2, CLEC4F, RNF40, RACK1, LMLN, PARP14, SMG9, WDR11, PIK3CD, ADAD1, AMOTL2, AHSG, RUVBL1, HSDL2, CEP295, NBEAL2, PRKCH, EIF4A1, HTRA1, GOLGA6L6, HSPA12A, CATSPER2, IL4, LRRC10B, RAC2, SIGLEC1, LIN9, ACOT7, ITGB4, MNMIP1, CIZ1, KRT2, GABRQ, DCN, AGFG2, STOM, RHBG, ORM1, HS6ST2, AMPD3, GPI, CLEC3B, USP34, CDH2, KBTBD13, SOX21, GNG4, ERAL1, CAD, IGFLR1, HNRNPUL1, CEP170, HP, GAS6, ALB, C1R, G3BP1, LPA, WDR33, RTL5, MUC5B, RAD54L2, TXNRD1, MYOT, S100A8, AKAP8L, PGAM2, PALLD, PER3, TPX2, APLP1, PLG, APOM, PAX8, TRAPPC2L, APOA4, DNHD1, MATN4, SASS6, HMBOX1, COL2A1, FRMD6, GCC1, PIGR, ARID3B, KLHL33, ARHGAP28, CPN1, F11, CEP350, NMBR, SLX4, APOB, WASF2, GAPDH, GALNT8, SERPINF1, EIPR1, CUBN, C10orf71, ADCY6, ARSI, ICAM2, DDX17, TRPM7, SORCS2, AZU1, ADAM19, KRT38, HELZ2, CP, HAT1, TMPRSS15, GRM8, PLXDC2, ANKRD11, ARHGEF38, SERPINB1, DHRS7, PRICKLE2, CFP, TCF7, NFASC, BRDT, DNAAF8, CAPN11, SPOCD1, TEKT3, MAX, ZBTB45, SNW1, FOXN3, CFI, BLMH, CFD, KLHL38, VCAM1, TLL1
Column: 41467_2023_37598_MOESM4_ESM.xlsx-Supplementary_Table_8-Unnamed_1
Caption: To characterize the biological differences occurring in OA, we isolated primary human synovial CD90+/THY**1**  Supplementary Tables

Genes (84): APOC1, PRG4, C3, TIMD4, APOH, THBS4, CNN2, IGF2, GAPDH, FABP4, CFL1, VIM, HPX, IGFBP3, APOE, AHSG, HRG, A2M, CPB2, HP, C4BPA, SOD3, CD14, CLU, SERPING1, PROC, PPAN, CAPZB, CFI, ECM1, TF, TBX6, CNOT2, ERGIC2, GEMIN5, UFSP1, SERPINA3, SYNM, FN1, ORM2, ACAN, APCS, CAPG, TTR, PTGDS, C5, ITIH2, SELENOP, APOB, COMP, SERPINA1, PLG, F2, FGB, CFB, CRISP3, PNLDC1, TIMP2, PPIA, ITIH4, A1BG, ZNF669, CP, SERPINF2, CFH, SERPINC1, BNIP1, ALB, KLKB1, SAA1, ORM1, FGG, APOC3, C1S, APOA1, CRTAC1, GSN, AMBP, ZNF292, DDN, FGA, FBLN1, SIRPA, GC
Column: 41467_2023_37598_MOESM4_ESM.xlsx-Supplementary_Table_9-Unnamed_4
Caption: To characterize the biological differences occurring in OA, we isolated primary human synovial CD90+/THY**1**  Supplementary Tables

Paper: PMC10079686 (part 2 of 3)
